Paper: PMC10760047 (part 3 of 3)
Source: Rummagene, which extracts columns of genes from supplementary tables. Genes are given as human symbols even where the study used another organism, and not in the table's order.

Column: media-1.xlsx-Sh-7_Fig1F-Venn_Diagram-Unnamed_8
Caption: known SQSTM1 interacting partners like KEAP1, PRKCI, NBR1, Ubiquitin and others (Figure 1E and **Supplementary Table 1**)
Genes (316): EIF4E2, ACO2, TNRC6A, UBAP2L, VPS26A, ZFAND5, YBX1, RAB10, SLC25A10, LZTS2, PRDX4, APRT, SMAP2, CLINT1, CNOT1, KEAP1, KPNA3, CSRP2, RAB8A, XIAP, ARL8A, JPT2, NDUFA13, RPL5, CCDC138, BUB1B, CCDC43, MGST1, MRE11, TUT4, TRIM25, MTR, TAGLN2, SASS6, FAU, XRN1, PPP6C, HSPB1, SYNRG, CEP55, SAMM50, DCD, SQSTM1, MEIOC, TUBGCP2, C1orf198, APBB1, SNAP29, TRIM9, JADE1, LZIC, FSCN1, PRKCI, SIMC1, SPATA2, AMOTL1, N4BP1, CHUK, NKAPL, CLPB, TOMM40, SKA3, UBE2E3, NIPSNAP1, MELK, TM9SF3, SHKBP1, PPP1R13L, AZI2, KLHL9, SYAP1, ZNF512, ABLIM1, CSNK1D, LYPLA2, CARM1, TBK1, IRAK4, TNIP1, CORO7, S100A9, SHC1, GGA1, CNOT8, GEN1, IGBP1, RIPK1, GSPT2, MALSU1, ACOT7, PLK1, UQCRC2, TTC9C, YTHDF2, RAB2A, UBE2E1, KHNYN, CDC37, ESYT2, RRM2, NBR1, DYNLL1, GIGYF2, CUL1, COLGALT1, PSMA4, EPN1, DNAJC13, FASTKD4, PHF6, AAAS, MRPS31, TTK, IRAK1, CSNK1E, ZFAND6, GSPT1, OCRL, NYNRIN, OTUD4, SPRTN, TAX1BP1, CEP85, MRPS22, CSPP1, MRPS34, CDK2, KIAA1671, CFAP36, C1orf35, RACK1, SPART, ACOT9, ERCC6L, USP54, STEEP1, TMEM160, AMOT, ANAPC1, HAUS6, SLC16A1, SNCA, SREK1IP1, CBL, NUP37, BCAS3, DCAF13, CCNB1, ARPC1A, GPBP1, YEATS4, CEP164, PKN1, MB21D2, BRCC3, GRK2, ARFGAP3, RPF1, SCYL2, JADE3, OTUD3, PPP2CA, DYNLL2, DCXR, SEC24B, ZFYVE16, AMER1, OBSL1, HEATR5B, NDUFA10, WASL, RPS10, MRPL45, SEH1L, MRPL14, FLOT1, NKAP, NDUFA8, AGFG1, TRIP6, PFN1, AGO2, MAP1B, STAM, BMP2K, WDR75, ASCC3, ALMS1, MAGED1, PTBP3, PDLIM7, UPF1, MPP1, NECAP2, NFX1, SEC16A, AURKA, FBRSL1, FER, MAP4K5, WARS1, TANC1, ZCCHC17, ARHGAP35, MRPL13, AUTS2, RAB13, ZC3HAV1L, ATXN10, FERMT2, DCAF7, HELZ, PTRH2, TIMM23B, MRPS5, MAP3K7, AHCYL1, PJA1, CCDC102A, SECISBP2, UBE2D3, CNN2, NDUFS7, YTHDC2, POLDIP2, KANK1, BUB1, PIK3C2A, TAMM41, TP53BP2, NAV1, GPBP1L1, UBE2E2, RAB1A, PDLIM5, RBM4, RIOK3, CDC27, ENSA, SMG7, SMG9, FAM193A, MAPRE2, MYO6, PDLIM3, CCDC50, SLC25A1, SRP14, KCTD3, TNRC6C, KIAA1191, PALLD, CROCC, ANKHD1, SEC23B, TIMM23, CC2D1A, RNF214, TAB2, TDP2, WDFY1, SEC24C, HAX1, CELF1, CNN3, UBE2D2, NEDD1, MIOS, TIMM50, FAM222B, ZCCHC14, MTRR, CNOT4, EIF4G2, MED15, PPP2CB, MAP7D3, ARHGAP8, ARFGAP1, CIP2A, BCR, PCCA, DARS2, RPS27A, KIF14, TAB1, SHB, MIS18A, PLAA, HNRNPAB, RHEB, COMMD8, ARL1, TK1, RAB14, SMAP1, DHFR, MRPS16, GTF2H2, MRPL23, EDC3, CPEB4, ELP4, ARFGAP2, RBM4B, SLC25A11, TNRC6B, CTTN, RAB2B, LIMD1, PJA2, SAV1, NSA2, TTF2, SERPINH1, PXN

Column: media-1.xlsx-Sh-8_Fig5A-Protein_Network-Unnamed_8
Caption: known SQSTM1 interacting partners like KEAP1, PRKCI, NBR1, Ubiquitin and others (Figure 1E and **Supplementary Table 1**)
Genes (106): IMMT, HNRNPL, VCP, YWHAZ, HNRNPD, GLUD1, TUBA1C, GLUD2, HSPA4, ATIC, PAICS, ALDH1B1, PPP1R12A, HSPA5, IMPDH2, PRPF19, PNISR, KIF5B, PRDX4, AHCYL2, PPP2CB, GRHPR, HNRNPUL1, MRPS16, SRSF9, STIP1, SARS1, MTCH2, CDK2, EEF2, NDUFS1, PGK1, ANXA5, SUGT1, RBM25, RPLP2, PDIA3, HNRNPA2B1, HSPA1A, FUBP3, STOML2, RAB35, ACBD3, COPB2, GAPDH, RAB5C, HSPD1, GPI, VTA1, ACTR1A, RANBP1, AHCY, DNAJC7, MDH2, SHMT2, AHCYL1, SEPTIN8, GSTM3, PPP2CA, MAPK1, VARS1, VDAC1, SEC23A, PPIA, TOP2A, RAB1B, CYB5R3, ENO1, ACAT1, RBBP7, SKIC2, ABCE1, SEPTIN11, RHOA, ALDH9A1, DHX15, SYNCRIP, P4HB, SRPRA, USP5, PRDX2, HADHA, HSPA9, ASNS, LDHB, HADH, PKM, SEPTIN6, HSPA1B, HNRNPA3, CTNND1, YWHAE, CALR, XRCC6, ACTR1B, RCC1, YWHAH, RHOC, PLS3, ALDOA, ADAR, HTATSF1, PDIA6, TRIM28, UBA1, CKB
